Paper: PMC7405384
Gene lists read by software from the paper's tables and supplementary files (Rummagene). Names were converted to human gene symbols, whatever the organism studied; row order is not kept.

Column: ol-20-04-11872.nxml--Name
Caption: sirtuins have different protein structures, subcellular localizations, functional properties, enzymatic activities, and substrate specificities (**Table I**)  Characteristics and properties of the sirtuins familySIRT1SIRT2SIRT3SIRT4SIRT5SIRT6SIRT7
Genes (7): SIRT5 SIRT7 SIRT3 SIRT2 SIRT1 SIRT6 SIRT4
